Paper: PMC9436757
Source: Rummagene, which extracts columns of genes from supplementary tables. Genes are given as human symbols even where the study used another organism, and not in the table's order.

Column: mmc4.xlsx-Table_S3-names
Caption: these proteins were considered as etoposide-induced PPM1D substrates (Figures 2A, S2A, and S2B, and **Table S3**)  Table S3. Etoposide-induced and PPM1D-dependent phosphorylation sites with sequence motifs, related to Figure 2
Genes (39): NASP, UBQLN1, MYSM1, TAF11, NOL4L, ZHX3, SRRM2, TOP1, ZNF281, ACIN1, ZNF711, CHEK2, PAGE1, PHAX, EIF4EBP1, FKBP5, UBE4B, NUMA1, DDX47, USP1, PABPN1, STYX, POU2F1, ZNF8, CREBBP, ARID1A, MCM3, CCDC82, NUCKS1, POLR3E, MAGED2, MCM3AP, HP1BP3, NUDT5, SSH3, SLC4A1AP, COPS3, MAP1A, UIMC1

Column: mmc3.xlsx-Table_S2-names
Caption: and CHEK2 as well as proteins with RNA- and DNA-binding domains (Figure 1B and **Table S2**)  Table S2. Phosphorylation sites on proteins annotated with the GO terms RNA binding and DNA repair highlighted in Figure 1B, related to Figure 1
Genes (72): SMARCAD1, MTDH, VCP, BCLAF1, PLEC, HNRNPUL1, EFTUD2, USP1, PPIG, RBBP8, NOC2L, TOP1, PMS2, UIMC1, PRRC2C, PNN, TP53BP1, ATM, NPM3, HMGA1, XAB2, HTATSF1, PABPN1, TPR, SMC1A, MCM6, SRRM2, SON, HLTF, PUM2, DDX47, RAD51AP1, NUFIP2, HUWE1, SNIP1, TOPBP1, PSMD4, RANBP2, ILF3, CHEK1, MSH6, ZRANB2, NUCLEOLIN, FANCI, RAD50, ACIN1, DNMT1, RBM6, GINS2, PHAX, MCM2, FANCD2, NUDT5, BRCA1, MSH2, CLSPN, CHEK2, RFC1, SNW1, MCM3, BRIP1, MTCL1, CNOT12, THRAP3, BOD1L1, WDHD1, TCOF1, TRIM28, PRKDC, NBN, NUCKS1, CDK11B
